Paper: PMC6297358
Gene lists read by software from the paper's tables and supplementary files (Rummagene). Names were converted to human gene symbols, whatever the organism studied; row order is not kept.

Column: Data_Sheet_1.docx-0-Site
Caption: samples obtained from each location assessed in this study are shown in Supplementary Table **S1**  Click here for additional data file
Genes (9): C4A, C2, C9, C3, C6, SUPT20H, C5, PLEKHM1, C12orf57
